Paper: PMC11020159
Gene lists read by software from the paper's tables and supplementary files (Rummagene). Names were converted to human gene symbols, whatever the organism studied; row order is not kept.

Column: ol3c03652_si_001.pdf-15-Atom_1
Genes (7): C12orf57 C2 C4A C5 C6 C7 C9

Column: ol3c03652_si_001.pdf-15-Atom_2
Genes (5): C12orf57 C2 C4A C5 C9

Column: ol3c03652_si_001.pdf-18-Atom_3
Genes (5): C2 C3 C4A C5 C7

Column: ol3c03652_si_001.pdf-24-Atom_1
Genes (7): C2 C3 C4A C5 C6 C7 RLN2

Column: ol3c03652_si_001.pdf-24-Atom_2
Genes (5): C12orf57 C3 C4A C5 C9

Column: ol3c03652_si_001.pdf-25-Atom_2; ol3c03652_si_001.pdf-26-Atom_1
Genes (6): C2 C3 C4A C5 C6 C7

Column: ol3c03652_si_001.pdf-25-Atom_4
Genes (5): C12orf57 C5 C6 C7 C9

Column: ol3c03652_si_001.pdf-26-Atom_3
Genes (5): C2 C3 C4A C5 C6
